Paper: PMC6499213
Gene lists read by software from the paper's tables and supplementary files (Rummagene). Names were converted to human gene symbols, whatever the organism studied; row order is not kept.

Column: fpls-10-00500.nxml--Animal_counterpart
Caption: (Jia et al., 2011; Zheng et al., 2013) proteins have been identified and characterized (**Table 1**)  List of writers, readers, and erasers involved in RNA methylation in Arabidopsis thaliana and rice (Oryza sativa)METTL3METTL14WTAPVIRMAYTHDF1YTHDF2YTHDF3YTHDC1YTHDC2ALKBH1ALKBH2ALKBH6ALKBH8ALKBH5
Genes (14): ALKBH1, ALKBH2, ALKBH5, ALKBH6, ALKBH8, METTL14, METTL3, VIRMA, WTAP, YTHDC1, YTHDC2, YTHDF1, YTHDF2, YTHDF3
